Paper: PMC9679400
Gene lists read by software from the paper's tables and supplementary files (Rummagene). Names were converted to human gene symbols, whatever the organism studied; row order is not kept.

Column: bsr-42-bsr20221108.nxml--Hub_proteins
Caption: SCNN1B, as predicted by three independent approaches and displaying a minimum of eight interconnections. **Table 2**  The possible hub nodes name, biological function, and role in cancer progression along with UniPort identitiesPTPN11FN1GATA3ALBPRC1SCNN1B
Genes (6): ALB, FN1, GATA3, PRC1, PTPN11, SCNN1B
